Source: Rummagene, which extracts columns of genes from supplementary tables. Genes are given as human symbols even where the study used another organism, and not in the table's order.

Genes (10): ANAPC15, ANKFN1, CARD18, ERFL, FSHB, JUND, KDELR1, OPA3, SNX8, SRSF6
Column: 41586_2024_7722_MOESM4_ESM.xlsx-Figure_1d-Gene

Genes (29): CARD18, CMKLR2, COX4I1, COX7C, DEFB104A, DNAJC25, ERFL, FSHB, GNG13, INS-IGF2, JUND, KDELR1, MS4A5, MT-ATP6, OPA3, PABPC1L2A, PEA15, PRDM1, RIIAD1, RPL39, SLC26A5, SNX8, SOX5, SPINK1, SPINT3, SRSF6, TMEM263, TMEM87A, TXNDC12
Column: 41586_2024_7722_MOESM4_ESM.xlsx-Figure_1e-Unnamed_1

Genes (34): ATP4A, CD244, CGNL1, CSNK1A1, CSNK1E, CSNK2A1, ECE1, EDIL3, EIF1AY, ENG, FOXK2, GBP6, IFNGR2, IL1A, IL6R, KCNRG, LAMP1, LRATD1, MAOA, MAP2K2, MAP9, MMP14, MUC15, NAPB, P2RX4, PDLIM5, RAB11FIP1, RBM38, SATB1, SH3BP1, SOX6, TNNC2, TSPAN13, UBE3A
Column: 41586_2024_7722_MOESM8_ESM.xlsx-Ext_Data_1a-Unnamed_1

Paper: PMC11324515
